Gene lists read by software from the paper's tables and supplementary files (Rummagene). Names were converted to human gene symbols, whatever the organism studied; row order is not kept.

Genes (11): CCR4, CCR5, CCR6, CCR9, IL10, IL17A, IL17F, IL2, IL22, IL4, TBX21
Column: JIR2017-7047201.nxml--Gene

Paper: PMC5444015
